Gene lists read by software from the paper's tables and supplementary files (Rummagene). Names were converted to human gene symbols, whatever the organism studied; row order is not kept.

Genes (13): ADAM17, CD44, CH25H, EGFR, FBXW7, G3BP1, HSPA1A, IL11, IL22, MUC2, NPM1, PABPC4, VPS36
Column: viruses-14-02434.nxml--Unnamed_0
Caption: Proviral-host factor inhibitors have also been a commonly used means of antiviral therapy. In **Table 4**  An overview of host factorsProviral factorsNeu5AcOccludinNPM1HSP70EGFRAntiviral factorsVPS36CH25HG3BP1FBXW7ADAM17eIF3LPABPC4CD44IL-11IL-22MUC2

Paper: PMC9695474
